Paper: PMC8885207
Gene lists read by software from the paper's tables and supplementary files (Rummagene). Names were converted to human gene symbols, whatever the organism studied; row order is not kept.

Column: CMMM2022-9604456.nxml--Gene
Caption: extracted from the two enrichment results as characteristic immune genes (Figures 6(a) and 6(b), **Table 3**  5 characteristic immune genes and their corresponding componentsHSP90AA1NOS2RELAIL26MAP3K7
Genes (5): HSP90AA1 IL26 MAP3K7 NOS2 RELA
